Paper: PMC4984456
Gene lists read by software from the paper's tables and supplementary files (Rummagene). Names were converted to human gene symbols, whatever the organism studied; row order is not kept.

Column: bjc2016124x2.xlsx-Supp_Table_1-Unnamed_1; bjc2016124x2.xlsx-Supp_Table_2-Supp_Table_2_Probes_used_to_develop_the_classifer_in_the_publically_available_data
Caption: Click here for additional data file
Genes (656): A1BG, ABCA5, ABCC4, ABCC8, ABCD3, ABHD17C, ABHD2, ABHD3, ABI3BP, ACAA2, ACE2, ACKR3, ACSL5, ADAM22, ADAM23, ADAMTS1, ADAMTS3, ADAMTS6, ADD3, ADGRA3, ADRA1B, AEN, AFMID, AGR2, AGR3, AHCYL2, AHNAK2, ALDH3A1, ALDH3A2, ALPK2, ANG, ANGPTL1, ANKRD33B, AP1S3, APOH, ARHGAP18, ARHGAP20, ARHGAP4, ARL4A, ARMC9, ASCL2, ASPA, ASPH, ASPHD2, ASPM, ASPNAT, ATP1A2, ATP2B4, ATP6V0A4, ATRNL1, BAMBI, BBOX1, BCAN, BCAT1, BCL2L14, BCL2L15, BHLHE22, BHLHE41, BICDL2, BLM, BMP4, BNC1, BRWD1, BTG1, C14orf132, C18orf54, C19orf12, C1QTNF3, C1QTNF5, C3orf52, C4BPB, C6orf15, CA13, CADPS2, CAMK2N1, CANT1, CAP2, CASP7, CAVIN3, CCDC191, CCDC66, CCDC77, CCDC8, CCIN, CCL11, CCND1, CCNE1, CD86, CD8B, CDC50B, CDH23, CDH6, CDK14, CDKL2, CEACAM1, CEACAM3, CEACAM7, CEMIP2, CENPF, CEP135, CERS6, CES1, CFTR, CHDH, CHI3L1, CHMP4B, CHRDL1, CHTF18, CKS2, CLDN16, CLIC6, CNTN4, COL10A1, COL11A1, COL15A1, COL17A1, COL5A2, COL6A6, COL8A1, COL8A2, COLEC11, COLGALT2, COMP, COX17, CPA1, CPB2, CPEB1, CPED1, CRACR2A, CRIPTO, CRIPTO3, CRISPLD1, CRISPLD2, CRYL1, CST1, CST2, CST3, CST5, CTSH, CXXC5, CYP1B1, CYP2J2, CYP4X1, CYTL1, DAPL1, DBH, DCAF12L1, DCLRE1C, DENND2C, DEUP1, DHRS2, DHRS7, DIAPH3, DIDO1, DISC1, DKK1, DKK4, DLK1, DMRT1, DNAJB5, DNMBP, DOK5, DSTYK, DTNA, DYNC1I1, DYNLT3, E2F3, ECE1, ECHDC3, EDN3, EFCAB11, EFCC1, EFNA5, EGFLAM, ELAPOR1, ENG, ENOSF1, ENPP3, ENPP6, ENTPD3, ENTREP1, EPHA7, EPHB6, EPS8, EPYC, ERBB4, ERC1, ESM1, ESR2, FA2H, FAM124A, FAM169A, FAM181A, FAM20A, FAM3D, FBP1, FBXL14, FBXL2, FBXL5, FCGRT, FER1L5, FERMT1, FGF1, FGF18, FGF19, FGF20, FJX1, FMO5, FN1, FNBP1, FNDC1, FOXA2, FUT2, FUT3, FUT5, FUT6, FXYD3, GAD1, GADD45A, GALNT13, GALNT16, GALNT4, GAS1, GATA4, GFPT2, GFRA3, GIMAP2, GLCE, GLDC, GLI1, GMDS, GNB5, GNGT1, GPCPD1, GPM6A, GPX2, GREM2, GRID2, GRIN2A, GRTP1, GSAP, GSTA2, GSTM3, GUCA1C, GUCY1B1, HASPIN, HDX, HEY1, HEYL, HHIP, HIF3A, HIP1R, HMBOX1, HOXD1, HOXD11, HOXD3, HOXD4, HOXD8, HS3ST1, HS6ST2, HSD11B2, HSD17B2, HSD3B1, HSPB2, HTR3A, ICAM1, ID1, IGF2BP2, IGFL2, IGSF23, IL17RB, IL1RAP, IL20RA, INHBA, INPP1, INSL3, IRS1, IRX5, ISOC1, ITGA6, ITGA9, ITLN2, JAG1, KANK4, KATNAL1, KCNG1, KCNIP3, KCNJ12, KCNJ16, KCNJ8, KCNK2, KCNQ2, KCNS1, KDM4D, KIF1B, KIT, KLF5, KLHDC10, KLHL14, KLHL29, KLHL32, KLK1, KLK12, KLK6, KLRG1, KRT13, KRT18, KRT23, LEMD1, LGALS3, LGALSL, LIN28B, LINGO2, LIPA, LMO2, LMO3, LNX1, LPCAT2, LPCAT3, LRMDA, LRRC55, LRRN2, LTBP2, LYPLA1, MALL, MAN2A1, MANSC1, MAOA, MAOB, MAP2K6, MAP7, MAP7D3, MATN2, MATN4, MCC, ME1, MEDAG, METRN, MFAP5, MGAT3, MINDY2, MIS18A, MLC1, MLLT3, MLPH, MOCOS, MSLN, MSMB, MSX2, MTFR1, MTHFD2L, MUCL1, MYH10, NAAA, NCS1, NDNF, NDRG2, NDST3, NHERF1, NHS, NKAIN4, NKX3-2, NLRP2, NME8, NOSTRIN, NOTUM, NOX4, NPR1, NPR3, NPTX2, NPW, NPY1R, NUDT3, NUDT4, NVL, OSBPL1A, OXTR, PAK5, PALM, PAMR1, PAPLN, PAQR4, PARM1, PAX8, PCSK6, PDCD4, PDE5A, PDE6B, PDGFRL, PDK3, PDLIM3, PDZD8, PERP, PGAM2, PGR, PHF21B, PHLDA1, PICK1, PIGH, PIGR, PIK3R5, PIP5K1B, PIR, PITPNC1, PKDCC, PKIA, PKNOX1, PKP2, PLA2G3, PLA2G4A, PLCB1, PLEKHA5, PLEKHF2, PLEKHS1, PLOD2, PLPP2, PLPP3, PLPP4, PLXDC2, PMAIP1, PNMA8A, PNOC, POC1B, PODNL1, PPEF1, PPFIA3, PPP1CB, PPP2R1B, PPP4R4, PPP6R1, PRELID3A, PRELP, PRICKLE1, PRIMA1, PRKCE, PRKCI, PROK1, PROX1, PRPS2, PRR15, PRRX2, PSAT1, PTBP2, PTCH1, PTGDS, PTGER1, PTGS1, PTN, PTP4A2, PTPDC1, PTPRE, PTPRN2, PTX3, PUM1, QPRT, RAB1A, RAB25, RAPH1, RASAL1, RASD1, RASGRF1, RASL10A, RASSF10, RBM11, RBM22, RDH10, REPS2, RGS5, RHBG, RIPOR2, RNASE4, ROBO2, RPA4, RPIA, RPL18, RRBP1, RSPO1, RSPO3, RTKN2, RTL9, S100A1, S100A5, SACK1E, SAR1B, SCAND3, SCARA5, SCARB1, SCML1, SCN8A, SCNN1G, SCRG1, SDC2, SDS, SEC11C, SEC14L2, SELENOS, SEMA3G, SERPINA11, SERPINA5, SFN, SFRP2, SH2D5, SHROOM2, SKIL, SLC12A2, SLC16A12, SLC17A5, SLC18A2, SLC1A1, SLC1A4, SLC1A5, SLC25A35, SLC26A7, SLC27A2, SLC35G1, SLC37A1, SLC40A1, SLC44A5, SLC46A2, SLC47A1, SLC51A, SLC52A3, SLC5A1, SLC6A12, SLC6A2, SLC6A20, SLC7A10, SLCO1A2, SLIT2, SLN, SMAD9, SMPD3, SMS, SNCG, SORBS2, SP5, SPATA13, SPINK2, SPINK5, SPMIP4, SPOCK2, SPON1, SPRR3, SPTSSB, SRARP, SRSF6, ST3GAL4, ST6GAL1, ST6GALNAC1, ST8SIA1, STAMBPL1, STAP2, STAR, STRIP2, SULF1, SULT4A1, SUSD3, SUSD4, SVOPL, SYBU, SYNGR2, SYTL4, SYTL5, TAC3, TACC3, TASOR2, TBL1XR1, TCN2, TCP10L, TEAD1, TENM2, TEX10, TEX12, TFCP2L1, TFF3, THEMIS2, THY1, TLR4, TMED2, TMED3, TMEFF1, TMEM121, TMEM144, TMEM198, TMEM229A, TMEM38B, TMPRSS13, TMPRSS2, TNFAIP6, TNFAIP8, TNFRSF8, TNNI2, TNS4, TOM1L1, TOM1L2, TOX3, TP53I3, TP53TG3, TPST2, TRAF3IP2, TRIM22, TRIM4, TRIM5, TRIM58, TRIM63, TRPM4, TSLIG3A, TSPAN11, TSPAN13, TSPAN2, TSPAN5, TSPAN8, TTYH1, TUBAL3, TUBB6, TYRP1, UBE2E2, UCHL1, UGT1A6, UGT2B10, UGT2B17, UGT8, UTP23, VIPR1, VPREB3, WDR19, WFDC1, WFS1, WIF1, WIPI1, WNT4, WT1, XBP1, YBX2, ZCCHC12, ZDHHC9, ZFP82, ZG16B, ZGRF1, ZIK1, ZNF148, ZNF280A, ZNF285, ZNF311, ZNF365, ZNF382, ZNF404, ZNF418, ZNF454, ZNF503, ZNF516, ZNF568, ZNF644, ZNF655, ZNF93, ZSWIM5
